Gene lists read by software from the paper's tables and supplementary files (Rummagene). Names were converted to human gene symbols, whatever the organism studied; row order is not kept.

Genes (887): AASDHPPT ABCE1 ABCF1 ACACA ACACB ACIN1 ACLY ACTB ACTG1 ACTN1 ACTN4 ACTR2 ADAM9 ADD3 ADSS2 AFDN AGFG1 AHCTF1 AHCY AHNAK AHNAK2 AHSG AIMP2 AK1 AK2 AKAP12 AKAP13 AKR1B1 ALB ALDH18A1 ALDOA ALYREF ANP32A ANP32B ANXA1 ANXA2 ANXA5 ANXA6 ANXA7 AP3D1 AP3S1 APBB2 APEX1 API5 ARFIP1 ARFIP2 ARHGAP1 ARHGDIA ARL13B ARPC2 ATP1A1 ATP2A2 ATP2B1 ATP5F1A ATP5F1B ATP5F1C ATP5PD ATP5PO ATXN2 AURKB B2M BAG2 BAIAP2 BAIAP2L1 BANF1 BASP1 BCAP31 BLTP2 BLVRB BNIP2 BRIX1 BTF3 BUD31 BZW1 C1QBP C2CD4C CACYBP CAD CALD1 CALR CALU CAND1 CANX CAP1 CAPNS1 CAPRIN1 CAPZB CARMIL1 CARS1 CAST CAV1 CAVIN1 CBR1 CCDC124 CCDC43 CCDC47 CCT2 CCT3 CCT4 CCT5 CCT6A CCT7 CCT8 CD2AP CD44 CD99 CDC37 CDC5L CDCA3 CDK1 CDK13 CDKN2AIP CDV3 CEMIP2 CFL1 CHCHD3 CHD4 CHMP2B CHMP4B CHMP5 CHMP6 CHORDC1 CIAPIN1 CIRBP CISD1 CKAP4 CKAP5 CLCN7 CLIC1 CLIC4 CLINT1 CLNS1A CNN2 CNN3 CNP CNPY2 COLEC12 COPA COPG2 COPS7A CORO1B CORO1C COTL1 CPD CPNE3 CPNE8 CPSF6 CRIP1 CRIP2 CRK CRKL CS CSDE1 CSE1L CSNK2A1 CSNK2A2 CSNK2B CSRP1 CSTB CTNNA1 CTNND1 CTPS1 CTSD CTTN CUTA CWC15 CWC22 CXADR CYB5R3 CYCS DAZAP1 DBN1 DBNL DCTN2 DCUN1D5 DDOST DDX18 DDX21 DDX23 DDX24 DDX39A DDX39B DDX3X DDX3Y DDX47 DDX5 DDX54 DDX6 DEK DHX15 DHX9 DIP2A DLD DLG1 DNAAF2 DNAJA1 DNAJA2 DNAJA3 DNAJB1 DNAJC17 DNAJC7 DNAJC8 DNM1L DNTTIP2 DPY30 DRG1 DSC2 DSG2 DST DSTN DYNC1H1 DYNLL1 EBNA1BP2 ECE1 EEF1A1 EEF1A2 EEF1G EEF2 EFHD2 EFR3A EGFR EHBP1 EHBP1L1 EHD1 EHD4 EIF1 EIF2A EIF2AK2 EIF2S2 EIF3A EIF3D EIF3F EIF3G EIF3H EIF3I EIF3J EIF3M EIF4A1 EIF4A3 EIF4B EIF4G1 EIF4G2 EIF5 EIF5A EIF5B EIF6 ELAVL1 ELOA ELOC EMC7 EMD ENO1 EPB41 EPB41L2 EPB41L4B EPB41L5 EPHA2 EPRS1 EPS15L1 EPS8 ERBIN ERLIN2 ERP29 ESYT2 ETF1 ETFA ETFB EZR FARSA FASN FAU FBL FEN1 FERMT2 FKBP3 FKBP4 FLNA FLNC FLOT1 FTSJ3 FUBP1 FXR1 G3BP1 GANAB GAPDH GART GDI1 GDI2 GEMIN5 GGA3 GJA1 GLO1 GLRX3 GLUD1 GNL3 GORASP2 GOSR1 GOT2 GPATCH1 GPI GRPEL1 GSDMA GSTP1 GTF2A1 GTF2F2 GTF3C4 GTPBP4 H1-0 H1-1 H1-10 H1-4 H3C13 HADHA HADHB HARS1 HAUS6 HCFC1 HDGF HDGFL2 HDLBP HECTD1 HGS HLA-A HLCS HMGA1 HMGB1 HMGN1 HMGN2 HMGN4 HNRNPA0 HNRNPA1 HNRNPA2B1 HNRNPA3 HNRNPAB HNRNPC HNRNPD HNRNPDL HNRNPF HNRNPH1 HNRNPK HNRNPL HNRNPM HNRNPR HNRNPU HNRNPUL2 HP1BP3 HSD17B10 HSP90AA1 HSP90AB1 HSP90B1 HSPA4 HSPA5 HSPA8 HSPA9 HSPB1 HSPD1 HSPE1 HSPH1 IDH3A IGBP1 IGF2BP2 IGF2R ILF2 ILKAP IMMT IMPDH2 IPO5 IPO7 IQGAP1 ITGA3 ITGB1 JPH1 JPT1 JUP KHDRBS1 KHSRP KIAA1217 KIF3A KIF3B KIF5B KPNA2 KPNA4 KPNB1 KRR1 KRT1 KRT10 KRT18 KRT2 KRT8 KRT9 KTN1 LAMP1 LAMTOR1 LAP3 LARP1 LARS1 LASP1 LATS2 LDHA LDHB LIMCH1 LLGL1 LMNA LMNB1 LMNB2 LONP1 LPP LRPPRC LRRC59 LUZP1 LYAR LYN LYPLA2 MACF1 MACROH2A1 MANF MAP1B MAP4 MAP4K4 MAPRE2 MARCKS MARCKSL1 MARK2 MAT2A MATR3 MCCC1 MCM6 MDC1 MDH2 MED1 METAP1 METAP2 MICALL1 MIF MKI67 MPZL1 MRE11 MRPL12 MRPL41 MRPL47 MRPS18C MRPS9 MRRF MSN MTA2 MTDH MTPN MYBBP1A MYH10 MYL6 MYO1B MYOF NAA10 NACA NAF1 NAP1L1 NAP1L4 NARS1 NASP NCAPD2 NCAPG NDRG1 NDUFA8 NDUFAF2 NECTIN2 NELFA NEO1 NHERF2 NHP2 NIBAN2 NIFK NME1 NMT1 NOC3L NOLC1 NONO NOP16 NOP2 NOP56 NOP58 NPC2 NPLOC4 NPM1 NSA2 NSFL1C NSUN2 NUCKS1 NUCLEOLIN NUDC NUDT21 NUDT5 NUFIP2 NUMB NUMBL NUP153 NUP214 OGDH OLA1 OSBPL8 P4HB PA2G4 PABPC1 PAICS PAK2 PAK4 PALM PAPOLA PARP1 PAWR PC PCBP1 PCBP2 PCCA PCCB PCDH7 PCM1 PCNA PCNP PDAP1 PDCD5 PDCD6IP PDIA3 PDIA4 PDIA6 PDLIM1 PDLIM4 PDLIM5 PDS5A PEBP1 PFN1 PFN2 PGD PGK1 PHB1 PHB2 PHGDH PICALM PIP5K1A PKM PLCB1 PLEC PLEKHB2 PLEKHO2 PLIN3 PLRG1 PNP PPA1 PPIA PPIB PPID PPM1G PPP1R10 PPP1R12A PPP1R37 PPP1R8 PPP1R9A PPP2R1A PPP2R5D PRDX1 PRDX3 PRDX4 PRDX5 PRDX6 PRKAR1A PRKDC PRMT1 PRMT7 PRP4K PRPF19 PRPF31 PRPF8 PRSS1 PSIP1 PSMA1 PSMA2 PSMA3 PSMA4 PSMA5 PSMA6 PSMB1 PSMB2 PSMB3 PSMB6 PSMB7 PSMC1 PSMC2 PSMC3 PSMC4 PSMC6 PSMD12 PSMD14 PSMD2 PSME1 PSME2 PSPC1 PTBP1 PTPN11 PUF60 PUM3 RAB11FIP1 RAB11FIP5 RAB14 RAB1A RAB21 RAB7A RABL6 RACK1 RAI14 RALY RAN RANBP2 RANGAP1 RAP1A RBBP6 RBBP7 RBM11 RBM22 RBM25 RBM27 RBM28 RBM3 RBM39 RBMX RCC2 RCN1 RELL1 RFC1 RILPL1 RNH1 RPAP3 RPF2 RPL10 RPL10A RPL11 RPL12 RPL13 RPL13A RPL14 RPL15 RPL18 RPL18A RPL19 RPL22 RPL23 RPL23A RPL24 RPL27 RPL28 RPL29 RPL3 RPL30 RPL31 RPL34 RPL35 RPL35A RPL36 RPL37A RPL38 RPL4 RPL5 RPL6 RPL7A RPL8 RPL9 RPLP0 RPLP1 RPLP2 RPN2 RPS10 RPS11 RPS12 RPS13 RPS14 RPS15 RPS15A RPS16 RPS17 RPS18 RPS19 RPS20 RPS21 RPS23 RPS24 RPS27A RPS27L RPS28 RPS3 RPS3A RPS4X RPS5 RPS6 RPS7 RPS8 RPS9 RRBP1 RRP1 RRP12 RRS1 RSL1D1 RTCB RUVBL1 RUVBL2 S100A10 S100A6 SAE1 SAFB SBDS SCAMP1 SCAMP3 SCYL2 SDCBP SERBP1 SET SF1 SF3A2 SF3A3 SF3B1 SF3B2 SF3B4 SFPQ SH3GL1 SHMT1 SHMT2 SKA3 SKP1 SLC16A3 SLC25A5 SLC25A6 SLC30A1 SLC38A1 SLC39A14 SLC3A2 SLC4A4 SLC4A7 SLC6A15 SLC6A8 SLC7A5 SLK SMAP1 SMAP2 SMARCC1 SMC1A SMC4 SMCHD1 SNAP23 SND1 SNRNP200 SNRNP40 SNRPA SNRPB2 SNRPD1 SNRPD3 SNRPE SNU13 SNW1 SNX1 SNX3 SOD1 SPAG1 SPECC1 SPRY4 SPTAN1 SPTBN1 SRC SRP14 SRP54 SRP68 SRP72 SRP9 SRSF10 SRSF3 SSB SSBP1 STARD3 STAT1 STAU1 STEAP3 STIP1 STK10 STK38 STMN1 STOM STRAP STX10 STX7 STX8 SURF6 SYNCRIP SYNE1 TAGLN TAGLN2 TALDO1 TARDBP TBC1D5 TCOF1 TCP1 TFRC THOC2 THRAP3 TIAL1 TJP1 TKT TMED10 TMEM263 TMEM87A TMPO TOM1L2 TOMM20 TOMM40 TOMM6 TOMM7 TOP1 TOP2A TOR1AIP1 TOX4 TPD52 TPD52L2 TPI1 TPM1 TPR TPT1 TPX2 TRA2B TRIM25 TRIM28 TRIR TSLIG3A TUBA1C TUBB TUBB6 TUFM TXN TXNL1 U2AF2 UAP1 UBA1 UBA2 UBAP2L UBE2I UFL1 USP14 USP15 USP6NL UTP14A UTP18 UTRN VAMP3 VAMP4 VAPA VAPB VARS1 VCL VCP VCPIP1 VDAC1 VDAC2 VDAC3 VIM VTI1B WBP11 WDR1 WDR20 WDR48 WIPI2 WWOX XRCC5 XRCC6 XRN2 YAP1 YBX1 YBX3 YES1 YKT6 YLPM1 YWHAB YWHAE YWHAG YWHAQ YWHAZ ZC3H4 ZC3HAV1 ZDHHC20 ZDHHC5 ZFR ZFYVE16 ZNF207 ZYX
Column: 41467_2017_1255_MOESM4_ESM.xlsx-sheet_1-proteinid; 41467_2017_1255_MOESM4_ESM.xlsx-sheet_3-proteinid
Caption: and analyzed them by mass spectrometry. About 400 biotinylated proteins were identified (Supplementary Data **1**)  Supplementary Dataset 1

Genes (291): AASDHPPT ABCE1 ACLY ADAM9 ADD3 ADSS2 AFDN AGFG1 AHCTF1 AHCY AHNAK AHNAK2 AHSG AIMP2 AKAP12 ALDH18A1 AP3D1 AP3S1 APBB2 ARFIP1 ARFIP2 ARHGAP1 ARL13B ATP1A1 ATP2B1 BAG2 BAIAP2 BAIAP2L1 BNIP2 BUD31 C2CD4C CALD1 CAST CAV1 CCDC124 CCDC43 CD2AP CD44 CD99 CDCA3 CDK1 CDKN2AIP CDV3 CEMIP2 CHMP2B CHMP4B CHMP5 CHMP6 CIAPIN1 CKAP5 CLCN7 CLINT1 CNN2 CNN3 CNP COLEC12 COPG2 COPS7A CORO1B CPD CPNE3 CPNE8 CPSF6 CRIP1 CRK CRKL CSDE1 CSRP1 CTNND1 CTTN CWC15 CXADR DBNL DLG1 DNAJA2 DNAJA3 DNAJB1 DNAJC17 DNM1L DRG1 DSC2 DSG2 ECE1 EFHD2 EFR3A EGFR EHBP1L1 EHD1 EIF2A EIF3J EIF4B EIF4G2 EIF5 EMD EPB41 EPB41L2 EPB41L4B EPB41L5 EPHA2 EPS15L1 ERBIN ESYT2 ETFA FARSA FEN1 FERMT2 FLNA FLNC FLOT1 GEMIN5 GGA3 GJA1 GORASP2 GSDMA GTF2A1 GTF2F2 HARS1 HGS HLA-A HLCS HP1BP3 IGF2BP2 IGF2R ILKAP IPO5 ITGA3 ITGB1 JPH1 JPT1 KIAA1217 KRT18 LAMTOR1 LARP1 LATS2 LIMCH1 LLGL1 LPP LUZP1 LYN LYPLA2 MAP4K4 MAPRE2 MARCKS MARK2 MED1 MICALL1 MPZL1 MRE11 MYO1B MYOF NAF1 NAP1L4 NDRG1 NDUFAF2 NECTIN2 NEO1 NHERF2 NIBAN2 NMT1 NOP16 NOP2 NPLOC4 NSFL1C NUCKS1 NUDC NUDT21 NUDT5 NUFIP2 NUMB NUMBL NUP153 NUP214 OSBPL8 PAK2 PAK4 PALM PAPOLA PCDH7 PCM1 PCNP PDAP1 PDLIM1 PDLIM4 PDLIM5 PICALM PIP5K1A PLEKHB2 PLEKHO2 PNP PPID PPM1G PPP1R10 PPP1R37 PPP2R5D PRMT7 PSIP1 PSMA6 PSMB6 PSMD12 PSME1 PTPN11 RAB11FIP1 RAB11FIP5 RAB1A RAB21 RABL6 RANBP2 RANGAP1 RAP1A RBM11 RBM27 RELL1 RPAP3 RPL36 RRP12 RUVBL1 SCAMP1 SCAMP3 SCYL2 SDCBP SF1 SH3GL1 SKA3 SKP1 SLC16A3 SLC30A1 SLC38A1 SLC39A14 SLC3A2 SLC4A4 SLC4A7 SLC6A15 SLC6A8 SLC7A5 SMAP1 SMAP2 SNAP23 SNRNP40 SNRPA SNX1 SNX3 SPRY4 SPTBN1 SRC STARD3 STAT1 STEAP3 STK10 STK38 STMN1 STOM STRAP STX10 STX7 STX8 TAGLN TAGLN2 TBC1D5 TFRC THOC2 TIAL1 TJP1 TMEM87A TOM1L2 TOMM20 TOMM7 TOX4 TPD52L2 TRIM25 TXN TXNL1 USP14 USP15 VAMP3 VAMP4 VAPB VCPIP1 VTI1B WDR20 WIPI2 WWOX YAP1 YES1 YKT6 ZC3HAV1 ZDHHC20 ZDHHC5 ZFR ZFYVE16 ZNF207 ZYX
Column: 41467_2017_1255_MOESM4_ESM.xlsx-sheet_2-Unnamed_1
Caption: and analyzed them by mass spectrometry. About 400 biotinylated proteins were identified (Supplementary Data **1**)  Supplementary Dataset 1

Paper: PMC5665887
